Paper: PMC13501648
Gene lists read by software from the paper's tables and supplementary files (Rummagene). Names were converted to human gene symbols, whatever the organism studied; row order is not kept.

Column: 12711_2026_1077_MOESM5_ESM.xlsx-Table_S4-Gene_name
Genes (137): AARS2 ADA ADRB1 ANKRD34C ANO3 AOC3 AP1B1 AQP5 ASCC2 ATG5 ATP6AP1 ATP6V0A1 BBOX1 BIN2 CASC3 CASP7 CASTOR1 CCDC167 CDC6 CDK12 CELA1 CNP CNTD1 CNTNAP1 COASY CSF3 CSRNP2 DLK2 DRC5 DTX1 DUSP21 EIF1 ERBB2 FHIP2A FIBIN FKBP10 FRMD5 G6PC1 GAL3ST1 GALNT6 GDPGP1 GPR37 GRB7 GSDMA GTPBP2 HABP2 HACE1 HDDC3 HSD17B1 HSPB9 IGFBP4 IQGAP3 IQUB KCNS1 KIF5A KLHL10 KSR2 LIF LRRC73 MANBAL MATN4 MDGA1 MESP2 METTL15 MFAP1 MRPL14 MRPS18A MSL1 NAGLU NDUFA5 NFKBIE NHLRC2 NIPSNAP1 NKIRAS2 NOS1 ODAD4 ORMDL3 PES1 PIP4K2C PLCG1 PLEKHS1 PNMT POPDC1 POPDC3 POT1 POU6F1 PPIP5K1 PPP1R1B PRC1 PREP PSMD3 PSME3 RAMP2 RAPGEFL1 RARA RIMS4 RNF215 RPL19 RPN2 RTN4R SDC4 SEMA4B SERINC4 SF3A1 SLC11A2 SLC13A1 SLC35B2 SMAGP SRC STARD3 TBC1D10A TCAP TCF7L2 TDRD1 TFCP2 THOC5 THRA TMED3 TOMM34 TOP1 TP53BP1 TP53TG5 TSLIG3A TTLL6 TUBG1 VPS33B VWA2 WASL WIPF2 WNK4 WSB2 XPO5 YIPF3 ZMAT5 ZNF318 ZNF710 ZPBP2

Column: 12711_2026_1077_MOESM5_ESM.xlsx-Table_S5-Gene_name
Genes (90): AARS2 ADAMTS7 ALDH1L2 ANKRD34C APPL2 ARL14 ATP6V0A1 CASC3 CCDC167 CD226 CDC6 CDK12 CKAP4 CNP CNTNAP1 COASY CSF3 CYFIP1 DRC5 EIF1 ERBB2 FKBP10 FRMD5 GDPGP1 GLCE GRB7 GSDMA GTPBP6 HDDC3 HERC2 HSD17B1 HSPB9 IFT80 IGFBP4 IQGAP3 KIF23 KLHL10 KPNA4 LASP1 LASP1NB LXN MDGA1 MESP2 MFAP1 MRPL14 MSL1 MTERF2 NAGLU NFKBIE NKIRAS2 NMD3 NUAK1 OCA2 ODAD4 ORMDL3 PAQR5 PNMT PPIP5K1 PPM1L PPP1R1B PPP2R3B PRC1 PSMD3 RAMP2 RAPGEFL1 RARA RARRES1 RPL19 RTTN SEMA4B SERINC4 SHOX2 SLC35B2 SLC41A2 SLC9A7 SPG11 SPTSSB STARD3 TCAP THRA TMED3 TP53BP1 TRIM59 TTLL6 TUBG1 TUBGCP5 VPS33B WIPF2 ZNF710 ZPBP2
